Paper: PMC4334751
Gene lists read by software from the paper's tables and supplementary files (Rummagene). Names were converted to human gene symbols, whatever the organism studied; row order is not kept.

Column: v1.xml-Table_3-Gene
Genes (5): CDK10, DBNDD1, DEF8, HERC2, MTAP
